Paper: PMC10968194
Gene lists read by software from the paper's tables and supplementary files (Rummagene). Names were converted to human gene symbols, whatever the organism studied; row order is not kept.

Column: acb-57-1-70.nxml-Table_1-Gene
Genes (8): RIPK3, BDNF, BCL2, MAP1LC3A, CREB1, BAX, ATG5, GAPDH
